Source: Rummagene, which extracts columns of genes from supplementary tables. Genes are given as human symbols even where the study used another organism, and not in the table's order.

Genes (29): ACP5, CBLN4, GNLY, CLPS, LY9, NTN1, CA13, DKK2, BTD, SERPINF1, ISG15, FLT4, FCRL3, IL17RB, LRRC4C, CCL18, CD33, FLRT2, PI3, LEAP2, ENPP7, SERPINE2, S100A7, TNFAIP6, GRN, PZP, CPZ, SPOCK3, CTSD
Column: jtd-17-04-2576.nxml-Table_1-Exposure

Paper: PMC12090138
